Paper: PMC10794878
Source: Rummagene, which extracts columns of genes from supplementary tables. Genes are given as human symbols even where the study used another organism, and not in the table's order.

Column: vdad154_suppl_supplementary_material.pdf-0-All_patients_n_368
Genes (5): FTH1, FTL, HAMP, HFE, TFRC
